Source: Rummagene, which extracts columns of genes from supplementary tables. Genes are given as human symbols even where the study used another organism, and not in the table's order.

Genes (13): TRMT5 NIPBL DICER1 FGF9 CLDN7 TEX2 KLF4 JARID2 TMX2 NISCH ETV4 CHD4 NANOG
Column: nihms-1687729.nxml--Gene_contained_in_BAC
Caption: **Table 1**  BAC probes used for FISH on LBCsCLDN7NISCHCHD4TEX2NANOGJARID2NIPBLKLF4FGF9TMX2ETV4TRMT5DICER1

Paper: PMC8123938
